Paper: PMC10149708
Gene lists read by software from the paper's tables and supplementary files (Rummagene). Names were converted to human gene symbols, whatever the organism studied; row order is not kept.

Column: fphar-14-1129544.nxml--JSRP1
Caption: (Bimake). GAPDH was used as an endogenous control. The primer sequences are listed in **Table 1**  The primers for 7 cuproptosis-related differential genesHAPLN3SNAI2HHEXRAP1GAPERAP2BCHE
Genes (6): BCHE, HAPLN3, RAP1GAP, SNAI2, ERAP2, HHEX
